Paper: PMC4277914
Gene lists read by software from the paper's tables and supplementary files (Rummagene). Names were converted to human gene symbols, whatever the organism studied; row order is not kept.

Column: v1.xml-Table_2-A
Genes (13): EGFR ERBB2 FGFR1 FGFR2 FGFR3 KRAS NF1 NRAS PIK3CA RET ROS1 STK11 TP53
